Paper: PMC12858408
Gene lists read by software from the paper's tables and supplementary files (Rummagene). Names were converted to human gene symbols, whatever the organism studied; row order is not kept.

Column: 43018_2025_1094_MOESM8_ESM.xlsx-Fig_3f-Unnamed_1
Genes (7): CDKN2C CDKN1C CDKN2A CDKN1A CDKN1B CDKN2B CDKN2D

Column: 43018_2025_1094_MOESM8_ESM.xlsx-Fig_3j-Unnamed_2
Genes (6): PDGFB CDH1 SNAI1 ZEB1 IL11 SERPINE1

Column: 43018_2025_1094_MOESM9_ESM.xlsx-Fig_4a-Unnamed_1
Genes (197): CFL2 EGF VAV2 PDGFRB FGFR3 EZR ACTN4 WASL PXN ARPC1A TMSB4X PFN1 ACTB EGFR NRAS WASF2 CYFIP1 TIAM2 FN1 ABI2 PDGFD PDGFC PIK3CB PAK4 ITGB8 ITGB2 FGF13 WASF1 ENAH BCAR1 MYL10 MAP2K1 DIAPH2 PIP4K2B FGF19 BDKRB2 RAC2 MAPK1 PTK2 CHRM1 ITGA4 FGF21 SSH3 FGFR2 ROCK1 GNA13 PDGFA FGF9 ARHGEF6 PIK3R2 CHRM3 ITGA7 RDX PIK3CA PFN4 BRK1 PPP1CA ITGAX PDGFB F2 ACTG1 MYL2 PAK1 ARPC2 NCKAP1 CHRM5 DOCK1 PAK2 DIAPH1 ITGB4 TIAM1 LIMK2 MYL12B RRAS MRAS RAC3 MYLK CD14 APC2 GSN INSRR PDGFRA PIK3R1 PIK3R5 FGD1 ARPC3 IQGAP1 VAV3 FGF1 ARHGEF4 ITGAE CYFIP2 SLC9A1 ARPC1B MYL9 IQGAP2 ITGA5 SOS1 MYH10 ARAF FGF17 PIP5K1B ARHGEF1 MYL12A MAP2K2 ARHGEF7 CDC42 ITGB5 ARHGEF12 PPP1CC SSH2 MYL11 RAC1 CHRM4 ARHGAP35 PIP5K1C VCL MYLK3 FGF2 APC FGF12 PIP4K2A CRK ARPC5 ITGB3 FGF11 MSN RHOA VAV1 ITGA2 PIK3CD BAIAP2 ITGA3 CFL1 HRAS PAK6 ITGAM WAS FGF22 FGF8 SOS2 ITGA10 CRKL PIP4K2C PFN3 MAPK3 PIK3CG RRAS2 IQGAP3 GIT1 ROCK2 ITGA2B PIK3R3 ITGAV NCKAP1L ITGB1 LIMK1 PPP1CB CSK SSH1 FGD3 ITGB6 KRAS FGF18 MYH9 FGF7 ITGAL ARPC4 FGF5 ITGAD MYH14 FGFR1 BDKRB1 ACTN3 GNA12 RAF1 PIP5K1A ITGA11 ITGA9 MYL5 PPP1R12A ITGB7 ITGA1 BRAF DIAPH3 SCIN PFN2 GNG12 MYLK2 F2R ITGA6 ARPC5L FGFR4 FGF3 ACTN1 PIKFYVE FGF14
